Paper: PMC12729773
Gene lists read by software from the paper's tables and supplementary files (Rummagene). Names were converted to human gene symbols, whatever the organism studied; row order is not kept.

Column: antioxidants-14-01412.nxml-Table_1-Gene
Genes (5): BAX, BCL2, GAPDH, POU5F1, SOX2
